Gene lists read by software from the paper's tables and supplementary files (Rummagene). Names were converted to human gene symbols, whatever the organism studied; row order is not kept.

Genes (47): AP3S1, BTG1, CD48, CEBPB, COX6A1, DCK, DDT, DNAJB2, DUSP2, EEF1G, EGLN2, EIF3G, FAM133B, FDX1, IFI44, IFI44L, IFIT3, KRT10, LAMP1, LCMT1, LTB, LY6E, MIF, MT-ATP8, MT-ND4, MT-ND5, NDUFB6, NME2, PNRC1, PPP6R2, PSIP1, PTPRCAP, RASAL3, RBM4, RGCC, RPL17, RPL26, RPL36A, RPL41, RPS10, RPS29, SOCS3, STK17A, TBCC, TLE4, TRIR, ZFP36L2
Column: 41467_2022_29450_MOESM9_ESM.xlsx-T8_naive-Gene
Caption: the expression of B-cell activation marker genes (Supplementary Fig. 5b), differential expression analysis identified 8**7**  Supplementary Data 7

Genes (121): ARHGEF3, ARMH1, ATP1B3, ATP5ME, B2M, BCAT1, BOLA3, CAMK4, CANX, CCT5, CDC123, COMTD1, COX5A, DAZAP2, DUSP4, EEF1A1, EIF2S1, EIF4H, ENO1, FAU, FYN, GIMAP1, GIMAP4, GIMAP7, GNL2, H1-4, HELZ2, HERC5, HNRNPU, HSPA4, HSPD1, IFI16, IFI44, IFI44L, IFI6, IFIT1, IFITM1, IL2RA, IL6R, IRF7, ISG15, ITPA, LBH, LDHA, LGALS9, LIME1, LRRC8D, LTB, MAGED2, MCM7, MCUR1, MRPL17, MRPS26, MT-ATP8, MT-ND3, MX1, NUCLEOLIN, OAS1, OAS2, OXCT1, P2RY8, PAICS, PCSK7, PFN1, PGAM1, PGAP1, PKM, PLAGL2, PRDX1, PRPF8, PSMB4, PSMC4, PTPRCAP, RANBP1, RBM19, RNF213, RPL11, RPL12, RPL18, RPL22, RPL26, RPL28, RPL30, RPL34, RPL36A, RPL39, RPL41, RPS10, RPS12, RPS14, RPS15, RPS19BP1, RPS21, RPS26, RPS27, RPS28, RPS29, SAMD9, SAMD9L, SDCBP, SDF4, SGK3, SHFL, SLC43A3, SMARCB1, SMC1A, SPRTN, STK17A, TAF15, TCF7, TCP1, TIMM17A, TNF, TRAF1, TSHZ2, TTC39C, TUBA1B, UBE2D1, WAPL, YBX1, ZNF410
Column: 41467_2022_29450_MOESM9_ESM.xlsx-T_regs-Gene
Caption: the expression of B-cell activation marker genes (Supplementary Fig. 5b), differential expression analysis identified 8**7**  Supplementary Data 7

Genes (2179): AACS, AAK1, AARSD1, AATF, ABCA10, ABCA2, ABCD4, ABCF2, ABHD13, ABHD15, ABR, ABRACL, ABTB1, ACAD8, ACADM, ACAP1, ACE, ACP1, ACSL3, ACTA2, ACTB, ACTG1, ADA2, ADAM10, ADAM8, ADAR, ADD3, ADGRE5, ADH5, ADHFE1, ADI1, ADIPOR1, ADISSP, ADPRS, ADSL, AFF1, AGA, AGGF1, AGPAT2, AHCY, AHNAK, AHSA1, AIDA, AIF1, AIMP2, AK2, AK6, AKAP13, AKIP1, AKNA, AKR1A1, AKR1B1, ALDOA, ALKBH2, ALKBH3, ALKBH6, AMZ2, ANAPC10, ANAPC11, ANAPC4, ANK3, ANKHD1, ANKRD10, ANKRD12, ANKRD28, ANKRD65, ANO10, ANO9, ANP32A, ANP32B, ANP32E, ANXA1, ANXA11, ANXA2R, ANXA7, AP2M1, AP2S1, AP3S2, APC, APEX1, API5, APPL1, APRT, AQP3, ARCN1, AREG, ARF5, ARF6, ARHGAP15, ARHGAP27, ARHGAP4, ARHGAP45, ARHGDIA, ARHGEF1, ARID2, ARID5A, ARID5B, ARL2, ARL4C, ARL6IP1, ARL6IP5, ARL8B, ARMC1, ARPC1A, ARPC1B, ARPC2, ARPC3, ARPC5, ARPC5L, ARSA, ASF1A, ASNS, ASPN, ASRGL1, ATAD3B, ATAD5, ATF3, ATF4, ATF7IP, ATF7IP2, ATG16L2, ATG3, ATG9A, ATIC, ATM, ATOX1, ATP1B3, ATP2B4, ATP5F1A, ATP5F1B, ATP5F1C, ATP5F1D, ATP5F1E, ATP5MC1, ATP5MC3, ATP5ME, ATP5MF, ATP5MG, ATP5MJ, ATP5MK, ATP5PB, ATP5PF, ATP5PO, ATP6V0C, ATP6V0E2, ATP6V1C1, ATP7A, ATP8A1, ATP8B4, ATP9A, ATPAF2, ATXN1, AURKAIP1, AZIN1, B2M, B3GALNT2, BABAM1, BACH2, BANF1, BAZ2B, BBS1, BCAS3, BCAT2, BCCIP, BCKDHA, BCL11B, BCL2A1, BCL2L1, BCL2L14, BCL9, BCL9L, BCLAF1, BCS1L, BDP1, BEX3, BIN1, BIN2, BIRC5, BLMH, BLOC1S1, BLOC1S2, BLTP1, BMP8B, BNIP3, BOLA3, BRCC3, BRK1, BRWD1, BST2, BTBD10, BTBD8, BTF3, BTG1, BTG3, BTLA, BTN2A1, BTN3A1, BTN3A2, BUD23, BUD31, BYSL, BZW1, C11orf58, C11orf98, C15orf40, C16orf54, C18orf32, C19orf53, C1D, C1GALT1, C1orf162, C6orf89, C8orf82, C9orf40, CABIN1, CACYBP, CALHM2, CALM1, CALM2, CALM3, CALR, CAMK1, CAP1, CAPN2, CAPN7, CAPRIN1, CAPRIN2, CAPZA2, CAPZB, CARD8, CARMIL3, CASC3, CASK, CASP1, CAVIN3, CBX1, CBX3, CBX7, CCAR1, CCDC107, CCDC117, CCDC124, CCDC159, CCDC25, CCDC28B, CCDC34, CCDC85B, CCDC85C, CCDC86, CCL2, CCL3L3, CCNA2, CCNB1, CCNB2, CCND2, CCND3, CCNE2, CCNI, CCNK, CCNL1, CCR2, CCR6, CCT2, CCT3, CCT4, CCT5, CCT6A, CCT7, CCT8, CD180, CD200, CD247, CD27, CD28, CD37, CD40LG, CD46, CD5, CD52, CD53, CD58, CD74, CD81, CD82, CD83, CD84, CD86, CD96, CDC123, CDC14A, CDC20, CDC25A, CDC25B, CDC40, CDC42, CDC45, CDCA4, CDCA7L, CDCA8, CDCP1, CDK1, CDK10, CDK12, CDK13, CDK4, CDKN2A, CDKN3, CDR2, CEBPB, CEMIP, CEMIP2, CENPH, CENPK, CENPM, CENPP, CENPU, CENPW, CEP15, CEP350, CEP55, CFAP44, CFAP68, CFL1, CFLAR, CGGBP1, CHAF1B, CHCHD1, CHCHD2, CHCHD3, CHD1, CHIC1, CHLSN, CHMP2A, CHODL, CHP1, CHPF2, CHRNA1, CHST11, CHST12, CHURC1, CIAO2A, CIAO2B, CIAPIN1, CIB1, CIMAP3, CISD1, CISD2, CISD3, CITED2, CKAP2, CKLF, CKS1B, CKS2, CLDND1, CLIC3, CLIC4, CLINT1, CLMB, CLN6, CLPP, CLSPN, CLSTN1, CLTA, CMAS, CMC2, CMPK1, CMPK2, CMTM7, CNBP, CNN2, CNNM3, CNOT4, COA4, COG3, COL4A4, COL9A2, COMMD3, COMMD4, COMMD6, COMMD8, COMTD1, COPE, COPS3, COPS4, COPS8, COPS9, COQ5, COQ9, CORO1B, COX20, COX5A, COX5B, COX6B1, COX6C, COX7A2, COX7A2L, COX7B, COX7C, COX8A, COXFA4, CPEB3, CPNE7, CPSF3, CPT1A, CRCP, CREB3, CREB3L2, CREBRF, CRELD1, CREM, CRIP1, CRTAM, CRY1, CRY2, CSDE1, CSE1L, CSNK1G2, CSRP1, CST7, CSTB, CTC1, CTDNEP1, CTHRC1, CTNNA1, CTSC, CTSS, CTTN, CTU2, CUTA, CUX1, CWC27, CXCL13, CXCR4, CXCR6, CYB561, CYB5A, CYB5R5, CYBA, CYCS, CYP20A1, CYP4F22, CYTH1, CYTH4, DAD1, DAPP1, DARS1, DAZAP2, DBI, DCAF12, DCAF13, DCBLD2, DCLRE1B, DCTD, DCTN1, DCTPP1, DCUN1D5, DDB2, DDX17, DDX21, DDX39A, DDX39B, DDX46, DDX60, DECR1, DEDD2, DEGS1, DEK, DEPDC1B, DERA, DERL1, DESI1, DESI2, DGKA, DGUOK, DHFR, DHRS3, DHRS7, DHX16, DIMT1, DIS3L2, DKC1, DLD, DLST, DMTF1, DNAAF9, DNAJA1, DNAJA2, DNAJC2, DNAJC21, DNAJC25, DNAJC9, DNMT1, DOCK10, DOCK8, DONSON, DPH5, DPM2, DPY30, DPYD, DR1, DRAP1, DRC9, DRG1, DSCC1, DSN1, DSTN, DTD1, DTL, DTYMK, DUS3L, DUSP1, DUSP29, DUSP4, DUT, DYNC2I2, DYNLL1, DYNLRB1, EBNA1BP2, EBP, ECE2, ECH1, ECHDC1, ECHDC2, ECHS1, EDEM3, EEA1, EEF1A1, EEF1AKMT2, EEF1B2, EEF1E1, EEF1G, EEF2, EEIG1, EFCAB13, EGLN3, EIF1, EIF1AX, EIF1B, EIF2A, EIF2B1, EIF2S1, EIF2S2, EIF3D, EIF3H, EIF3I, EIF3L, EIF3M, EIF4E, EIF4EBP1, EIF4G2, EIF4H, EIF5, EIF5A, EIF5B, EIF6, ELK1, ELL2, ELOB, ELOC, EMB, EMC6, EMD, EML4, ENO1, ENO2, ENOPH1, ENPP2, ENPP4, ENSA, ENTPD4, ENY2, EPAS1, EPB41, EPC1, EPHA4, EPSTI1, ERAP1, ERAP2, ERCC5, ERH, ERN1, ERO1B, ERP29, ERVK3-1, ESD, ESPN, ESYT1, ETF1, ETFA, ETV6, ETV7, EVC, EVI2B, EVL, EXO1, EXOSC3, EXOSC7, EXOSC8, EXOSC9, EZH1, EZH2, F2R, FAAH, FAAH2, FABP5, FAM107B, FAM111B, FAM117A, FAM174C, FAM193A, FAM193B, FAM216A, FAM89B, FANCF, FARP2, FARSA, FARSB, FAS, FASTKD4, FBL, FCHO2, FCHSD1, FCMR, FCRL3, FEN1, FEZ1, FGD3, FGF1, FH, FIBP, FKBP1A, FKBP2, FKBP3, FKBP4, FKBP5, FLI1, FMN1, FOXM1, FOXP1, FPGT-TNNI3K, FRY, FSIP2, FST, FTH1, FTL, FUBP1, FUNDC2, FUT7, FXN, FYB1, GABARAP, GADD45GIP1, GALE, GALR2, GAPDH, GAR1, GAS2L1, GAS6, GBA1, GBP1, GCC2, GCSH, GDI2, GDPD5, GEMIN7, GEMIN8, GET3, GFM2, GFUS, GGCT, GHITM, GID8, GIMAP1, GIMAP4, GIMAP5, GIMAP6, GIMAP7, GINS2, GLCCI1, GLG1, GLI1, GLIPR1, GLO1, GLRX2, GLRX3, GLTP, GMEB1, GMFG, GMNN, GNA15, GNG5, GNL2, GNPDA1, GOLGA8B, GOLPH3, GOT2, GP5, GPANK1, GPATCH4, GPATCH8, GPI, GPN3, GPR155, GPR160, GPR183, GPR25, GPR65, GPRIN3, GPS2, GPX1, GPX4, GREM2, GRHPR, GRSF1, GSDMD, GSPT1, GSR, GSTK1, GSTO1, GSTP1, GTF2A2, GTF2H5, GTF2IRD2B, GTF3A, GTF3C1, GTF3C6, GTPBP4, GUK1, GYPC, GZMK, GZMM, H1-2, H1-3, H1-4, H1-5, H2AC12, H2AC16, H2AX, H2AZ1, H2AZ2, H3-3A, H3-3B, H3C10, H3C3, H4C11, H4C6, HADH, HAGH, HAPLN3, HAT1, HAUS1, HAUS2, HAX1, HCST, HDAC1, HDAC2, HDAC4, HDAC7, HDDC2, HDDC3, HDLBP, HELB, HELZ, HELZ2, HERC1, HERC4, HERC5, HERC6, HERPUD1, HEXA, HEXB, HIKESHI, HILPDA, HINT1, HINT2, HIRIP3, HLA-A, HLA-B, HLA-C, HLA-DMA, HLA-DPA1, HLA-DPB1, HLA-DQB1, HLA-DRA, HLA-DRB1, HLA-DRB5, HLA-E, HLA-F, HLA-G, HLCS, HMGA1, HMGB1, HMGB2, HMGB3, HMGN1, HMGN2, HMOX1, HNRNPA1, HNRNPA2B1, HNRNPA3, HNRNPAB, HNRNPC, HNRNPD, HNRNPF, HNRNPH2, HNRNPH3, HNRNPK, HNRNPM, HNRNPR, HNRNPU, HOOK2, HPGD, HPRT1, HPS4, HSBP1, HSD17B10, HSD17B7, HSF2, HSH2D, HSP90AA1, HSP90AB1, HSPA13, HSPA14, HSPA1L, HSPA4, HSPA5, HSPA8, HSPA9, HSPD1, HSPE1, HYLS1, IAH1, IARS1, ICAM2, ICAM3, ICOS, IDH2, IDH3A, IDO1, IER3, IER3IP1, IFI16, IFI44, IFI44L, IFI6, IFIT1, IFIT3, IFITM1, IFITM2, IFITM3, IFNG, IFNGR1, IFRD2, IKZF1, IL10, IL10RA, IL10RB, IL15, IL17RA, IL17RB, IL18R1, IL2, IL27RA, IL2RA, IL2RB, IL2RG, IL32, IL4R, IL6R, IL7R, IL9R, ILDR1, ILF2, ILF3, ILKAP, IMP4, IMPA2, IMPDH2, ING4, INPP4A, INPP4B, INTS13, IPO7, IRAG2, IRF1, IRF2BP2, IRF7, IRF8, IRF9, IRX3, ISCA1, ISG15, ISG20, ISY1, ITFG2, ITGA4, ITGA5, ITGAL, ITGB1, ITGB1BP1, ITGB7, ITM2B, ITPKA, JAK1, JAK3, JAKMIP1, JAML, JPT1, JTB, JUN, JUNB, KCNK1, KDM2A, KDM4C, KDM5A, KDM5D, KDM6A, KHDRBS1, KHNYN, KIAA0040, KIAA0319L, KIF21A, KIF23, KIF2A, KIF5B, KIFC1, KLC4, KLF12, KLF2, KLF3, KLF6, KLHL24, KLHL8, KLRB1, KMT2A, KMT2E, KPNA3, KPNA4, KPNB1, KRR1, KRT1, KRT10, KXD1, LACTB2, LAGE3, LAMP1, LAMP2, LAMP3, LAMTOR1, LAMTOR5, LAPTM5, LAS1L, LAT2, LBHD1, LBR, LDHA, LDHB, LDLR, LENG8, LGALS3, LIAS, LIMA1, LIMD2, LIME1, LIPA, LITAF, LMBR1, LMBR1L, LMBRD1, LMNA, LMNB1, LMO4, LNPEP, LPAR5, LRBA, LRP10, LRPPRC, LRR1, LRRC58, LRRC59, LRRCC1, LRRFIP1, LRRN3, LSM1, LSM10, LSM12, LSM14A, LSM2, LSM3, LSM4, LSM5, LSM6, LSR, LTA, LTB, LTB4R2, LTBP3, LTC4S, LTK, LXN, LY75, LY9, LYPLA1, MACF1, MACROH2A1, MAD2L1, MAF, MAF1, MAGED2, MAGOH, MAGOHB, MALSU1, MAN2B1, MAN2B2, MAN2C1, MANBA, MAP2K1, MAP2K7, MAP3K10, MAP3K5, MAPK8IP3, MAPKAPK3, MARCHF6, MAST4, MAU2, MBD4, MBD5, MBNL2, MBP, MCAT, MCM2, MCM4, MCM5, MCM7, MCTS1, MCUR1, MDH1, MDH2, ME2, MEA1, MED28, MED6, METRNL, METTL26, METTL2B, METTL3, METTL5, MFAP1, MFHAS1, MGME1, MIA3, MICU2, MICU3, MID1IP1, MIDN, MIMS1, MINK1, MIX23, MKKS, MLF2, MLLT1, MLST8, MMADHC, MMP11, MND1, MOB4, MORC2, MOSPD1, MPC2, MPG, MPHOSPH10, MPHOSPH6, MPV17, MPZL2, MPZL3, MR1, MRFAP1, MRNIP, MROH8, MRPL1, MRPL11, MRPL13, MRPL15, MRPL16, MRPL17, MRPL18, MRPL19, MRPL20, MRPL23, MRPL24, MRPL3, MRPL32, MRPL34, MRPL35, MRPL37, MRPL38, MRPL39, MRPL4, MRPL40, MRPL41, MRPL42, MRPL45, MRPL49, MRPL51, MRPL52, MRPS11, MRPS15, MRPS16, MRPS22, MRPS24, MRPS25, MRPS26, MRPS33, MRPS34, MRPS35, MRPS6, MRPS7, MRPS9, MSH6, MSI1, MSI2, MSN, MT-ATP8, MT-ND3, MT-ND4, MT-ND4L, MT-ND6, MT1E, MT1G, MT1X, MT2A, MTA2, MTCH2, MTDH, MTFP1, MTG1, MTHFD1, MTHFD2, MTIF2, MTMR2, MTOR, MTPN, MTX2, MVP, MX1, MX2, MXD4, MYCBP, MYCBP2, MYDGF, MYL12B, MYO1F, MZB1, MZT1, N4BP2L2, NAA15, NAA20, NAA50, NABP2, NACA, NAE1, NAMPT, NANS, NAP1L1, NAP1L4, NAP1L5, NASP, NAXD, NBEAL1, NBL1, NBPF11, NBPF12, NBPF15, NBPF19, NCALD, NCF1, NCF4, NCSTN, NDFIP1, NDRG1, NDUFA11, NDUFA12, NDUFA13, NDUFA2, NDUFA3, NDUFA6, NDUFA8, NDUFA9, NDUFAB1, NDUFAF3, NDUFAF4, NDUFB1, NDUFB2, NDUFB5, NDUFB9, NDUFC2, NDUFS3, NDUFS6, NDUFV2, NECTIN1, NEDD8, NEK6, NELFE, NELL2, NEMP2, NFKBIB, NFRKB, NFXL1, NHEJ1, NHP2, NIFK, NIPA2, NIPSNAP2, NIT2, NKTR, NLRC3, NLRP1, NME1, NME2, NME3, NMT2, NOB1, NOL12, NOL7, NOLC1, NOMO2, NONO, NOP10, NOP14, NOP16, NOP53, NOP56, NOP58, NOTCH1, NPIPA1, NPIPB4, NPIPB5, NPM1, NPM3, NPTN, NQO1, NR1D2, NR2C2, NR4A2, NR4A3, NSA2, NSD1, NT5C, NTN4, NTRK3, NUCKS1, NUCLEOLIN, NUDC, NUDCD2, NUDT1, NUDT21, NUDT4, NUDT5, NUP37, NUP50, NUTF2, OARD1, OAS2, OAS3, OASL, OAZ1, OCIAD2, OGA, OGFR, OGG1, OLA1, ORC6, ORMDL3, OS9, OSBPL7, OSBPL8, OST4, OVCA2, OXCT1, P2RY8, P4HB, PA2G4, PABPC1, PABPC1L, PABPN1, PAGR1, PAICS, PAIP1, PAK1IP1, PARK7, PARP10, PARP11, PARP14, PARP15, PARP8, PASK, PAX5, PBDC1, PBXIP1, PCBD1, PCBP2, PCCB, PCNA, PCNP, PCNX2, PCNX4, PCSK7, PDAP1, PDCD10, PDCD4, PDCD5, PDCD6IP, PDE3B, PDE4B, PDE4D, PDE7A, PDE7B, PDIA6, PDK3, PEA15, PEAK1, PECR, PEF1, PEG10, PELP1, PET100, PEX6, PFDN2, PFN1, PGAM1, PGAP1, PGAP6, PGK1, PGLS, PGRMC1, PHB1, PHB2, PHC3, PHF19, PHF21A, PHF5A, PHF6, PHGDH, PHLDA1, PHLPP1, PIGG, PIGK, PIK3C2A, PIK3IP1, PILRB, PIM1, PIN1, PIP4K2B, PIP4P1, PITPNB, PKM, PLAA, PLAAT4, PLAC8, PLAGL2, PLCD1, PLCD4, PLCG2, PLCXD2, PLEC, PLEK, PLEKHG3, PLEKHM1, PLOD3, PLP2, PLPBP, PLXNA1, PM20D2, PML, PNISR, PNMA1, PNN, PNPLA2, PNRC2, POC1A, POFUT1, POGZ, POLA2, POLD2, POLDIP2, POLE3, POLR1D, POLR2D, POLR2E, POLR2F, POLR2G, POLR2H, POLR2I, POLR2J, POLR2J3, POLR2K, POLR3H, POLR3K, POMP, PON2, POP7, POR, POU2AF1, POU3F1, PPA1, PPCDC, PPDPF, PPIA, PPID, PPIH, PPM1G, PPM1K, PPP1CA, PPP1CB, PPP1CC, PPP1R2, PPP2R1A, PPP2R2A, PPP2R5C, PPP4R2, PPP5C, PPWD1, PRADC1, PRDM1, PRDX1, PRDX2, PRDX3, PREB, PRELID3B, PREX1, PRF1, PRIM1, PRKAR1A, PRKCH, PRKCQ, PRKCSH, PRKCZ, PRKX, PRMT1, PRMT2, PRNP, PROSER1, PRPF19, PRPF31, PRPF38A, PRPS1, PRRC2A, PRSS23, PSAP, PSAT1, PSENEN, PSMA1, PSMA2, PSMA4, PSMA5, PSMA7, PSMB1, PSMB2, PSMB5, PSMB6, PSMB8, PSMC1, PSMC6, PSMD1, PSMD13, PSMD14, PSMD4, PSMD6, PSMD7, PSMD8, PSME3, PSME3IP1, PSMF1, PSMG1, PSMG2, PSMG3, PTCD1, PTER, PTGDR2, PTGES2, PTGES3, PTMA, PTP4A1, PTPN11, PTPN13, PTPN3, PTPN4, PTPN6, PTPN7, PTPRA, PTPRC, PTPRCAP, PTPRM, PTPRN2, PTS, PURA, PWP1, PYCR1, PYHIN1, PYURF, QDPR, RAB10, RAB11A, RAB14, RAB1A, RAB37, RAB3GAP1, RAB5A, RAB5C, RAB7A, RAB8A, RAB8B, RAB9A, RABAC1, RABEP1, RAC2, RACK1, RAD23A, RAD23B, RAD51, RAD51AP1, RAD51C, RAE1, RALA, RALGAPB, RALY, RAN, RANBP1, RANGAP1, RAPGEF6, RAPGEFL1, RARS1, RASAL3, RASGRP2, RASSF5, RBAK-RBAKDN, RBBP4, RBBP5, RBBP7, RBBP8, RBBP9, RBFA, RBM14, RBM17, RBM18, RBM3, RBM4B, RBM5, RBM8A, RBMX2, RBX1, RCBTB2, RCN2, RCSD1, RDH10, RDH14, RDX, REC8, REEP4, REL, RELA, RER1, RESF1, RETREG1, RETREG3, REXO4, RFC1, RFC2, RFC4, RGPD5, RGS1, RGS10, RGS14, RGS16, RGS18, RHOA, RHOG, RHOT2, RICTOR, RIGI, RILPL2, RIOK1, RIPK4, RIPOR2, RNASEH2A, RNF126, RNF138, RNF149, RNF167, RNF19A, RNF213, RNF8, RNPEPL1, RNPS1, RORA, RP9, RPA3, RPE, RPF2, RPL10A, RPL13A, RPL15, RPL18A, RPL19, RPL21, RPL22, RPL22L1, RPL23, RPL23A, RPL24, RPL26, RPL26L1, RPL27, RPL27A, RPL29, RPL31, RPL32, RPL34, RPL35, RPL36, RPL36A, RPL37A, RPL38, RPL4, RPL5, RPL7, RPL7A, RPL9, RPLP0, RPLP1, RPLP2, RPS10, RPS11, RPS12, RPS13, RPS16, RPS17, RPS18, RPS19BP1, RPS2, RPS20, RPS21, RPS23, RPS24, RPS26, RPS27, RPS29, RPS3, RPS3A, RPS4X, RPS5, RPS6, RPS6KA5, RPS8, RPS9, RPSA, RRAGC, RRBP1, RRM1, RRM2, RRP7A, RSL1D1, RSL24D1, RSRP1, RTCA, RTRAF, RTTN, RWDD1, RWDD4, S100A11, S100A4, S1PR1, S1PR4, SAE1, SAMD1, SAMD9, SAMD9L, SAMSN1, SARAF, SARNP, SART3, SCAF11, SCAMP2, SCAMP4, SCARB2, SCCPDH, SCML4, SCNM1, SCRIB, SDC4, SDCCAG8, SDF4, SDHAF2, SDHAF3, SDHB, SDHD, SEC24D, SEC61B, SEC61G, SEC62, SEH1L, SELENOH, SELENOM, SELENOW, SELPLG, SEMA4D, SEMA5A, SEPTIN4, SERBP1, SERF2, SERINC5, SERP1, SESN2, SET, SF1, SF3B1, SF3B5, SF3B6, SFPQ, SFXN1, SGCE, SH2B1, SH3BGRL, SH3BGRL3, SHCBP1, SHFL, SHMT2, SIGMAR1, SIRT5, SIVA1, SKA1, SLA, SLA2, SLAMF1, SLC10A1, SLC16A7, SLC1A4, SLC20A1, SLC25A19, SLC25A3, SLC25A32, SLC25A38, SLC25A39, SLC25A5, SLC25A6, SLC27A2, SLC28A3, SLC2A3, SLC33A1, SLC39A7, SLC39A8, SLC4A7, SLC52A2, SLC5A3, SLC71A1, SLC75A1, SLC8B1, SLCO3A1, SLFN5, SLX1B, SLX9, SMAD2, SMAD3, SMARCA5, SMARCB1, SMARCE1, SMC1A, SMC2, SMC4, SMC5, SMCHD1, SMG1, SMIM10L1, SMIM14, SMIM15, SMIM30, SMIM43, SMIM7, SMN2, SMPDL3A, SMS, SNAPIN, SNED1, SNF8, SNRNP25, SNRNP40, SNRPA1, SNRPB2, SNRPC, SNRPD1, SNRPD2, SNRPD3, SNRPE, SNRPF, SNRPG, SNRPN, SNU13, SNUPN, SNX10, SNX14, SNX17, SNX18, SNX2, SNX5, SOCS3, SOD1, SON, SORL1, SP100, SPDL1, SPG7, SPINT2, SPOCK2, SPPL2A, SPPL2B, SPPL3, SPSB3, SPTAN1, SPTBN1, SQOR, SRA1, SRD5A3, SREBF2, SRGAP2B, SRI, SRP14, SRP19, SRP68, SRP72, SRP9, SRPRA, SRRM1, SRSF2, SRSF3, SRSF4, SRSF5, SRXN1, SSBP1, SSNA1, SSRP1, SSX2IP, ST13, ST3GAL1, ST6GALNAC6, ST8SIA1, STAMBP, STARD7, STAU1, STC2, STING1, STIP1, STK17A, STK26, STK32C, STK38, STMN1, STMP1, STOM, STOML2, STRAP, STXBP5, STYX, SUB1, SUCLG1, SUGT1, SUMO1, SUMO2, SUMO3, SUN2, SUPT16H, SUPT4H1, SUZ12, SYNCRIP, SYNE1, SYNE2, SYNPO2, SYNRG, SYPL1, SYS1, SYVN1, SZRD1, TADA2B, TAF11, TAF15, TAGLN2, TALDO1, TANC2, TANK, TAPBP, TATDN1, TBC1D10C, TBCA, TBL1X, TC2N, TCAF1, TCEA1, TCEAL4, TCF19, TCF7, TCIRG1, TCP1, TDP1, TDP2, TECR, TENT5A, TEP1, TESK1, TEX30, TFDP1, TGFBR2, TGIF2, THEMIS, THOC2, THOP1, TIGIT, TIMM10, TIMM10B, TIMM13, TIMM17A, TIMM17B, TIMM23, TIMM50, TIMM8B, TIMM9, TIMP1, TIPIN, TIPRL, TK1, TM6SF1, TMBIM4, TMBIM6, TMC6, TMC8, TMCO1, TMED10, TMED4, TMEM106C, TMEM126A, TMEM147, TMEM14B, TMEM14C, TMEM150C, TMEM170A, TMEM183A, TMEM187, TMEM223, TMEM230, TMEM237, TMEM253, TMEM35B, TMEM41B, TMEM43, TMEM59, TMEM60, TMEM63A, TMEM70, TMPO, TMSB10, TMSB4X, TMUB1, TMX3, TNF, TNFAIP8, TNFRSF8, TNFSF10, TNFSF13B, TNFSF14, TNFSF8, TNIP1, TNK2, TNPO3, TNRC6B, TOMM22, TOMM34, TOMM5, TOP1, TOR1AIP1, TOR2A, TOR3A, TOX, TPCN1, TPCN2, TPGS1, TPGS2, TPI1, TPM3, TPM4, TPST2, TPT1, TRADD, TRAF1, TRAF7, TRAM1, TRANK1, TRAP1, TRAPPC2L, TRAT1, TRERF1, TRIAP1, TRIM22, TRIM23, TRIM28, TRIM34, TRIM38, TRIM56, TRIM73, TRIP10, TRIP13, TRMT112, TRMT6, TRPC4AP, TSEN15, TSFM, TSG101, TSHZ2, TSR1, TSR2, TTC14, TTC17, TTC21A, TTC3, TTC31, TTC39C, TUBA1B, TUBA1C, TUBA3D, TUBB, TUBB4B, TUSC2, TUT4, TUT7, TXN, TXN2, TXNDC11, TXNDC17, TXNL1, TXNRD1, TYW1B, U2AF1, UAP1, UBA2, UBA52, UBA7, UBAP1L, UBAP2L, UBASH3A, UBB, UBE2A, UBE2B, UBE2C, UBE2D1, UBE2D2, UBE2D3, UBE2D4, UBE2I, UBE2L3, UBE2N, UBE2O, UBE2T, UBE2V1, UBE2V2, UBLCP1, UCHL3, UCHL5, UCK2, UFD1, UFL1, UHRF1, UNC45A, UPRT, UQCC2, UQCR10, UQCR11, UQCRC1, UQCRFS1, UQCRH, UQCRQ, URM1, USP1, USP11, USP14, USP15, USP18, USP3, UTP11, UTP3, UTP4, UTP6, UTRN, UTY, UXT, VAMP2, VAMP4, VAPA, VAPB, VDAC1, VDAC2, VDAC3, VMP1, VPS13C, VPS13D, VPS28, VRK1, VSIG1, WARS1, WASF2, WASHC1, WDR1, WDR18, WDR76, WHAMM, WNT7A, WSB1, XAF1, XBP1, XPOT, XRCC5, XRCC6, XRN1, XTBD1, YBX1, YDJC, YEATS4, YKT6, YPEL3, YWHAB, YWHAE, YWHAG, YWHAQ, ZAP70, ZBP1, ZBTB20, ZBTB38, ZBTB48, ZC3H7B, ZCCHC12, ZCRB1, ZDHHC12, ZDHHC16, ZDHHC17, ZDHHC21, ZDHHC4, ZFAND4, ZFC3H1, ZFP36, ZFP36L2, ZFYVE27, ZMAT1, ZMYM2, ZMYM3, ZNF101, ZNF286A, ZNF292, ZNF320, ZNF326, ZNF436, ZNF468, ZNF470, ZNF48, ZNF532, ZNF559, ZNF593, ZNF622, ZNF654, ZNF664, ZNF683, ZNF70, ZNF704, ZNF706, ZNF708, ZNF746, ZNF792, ZNG1E, ZNHIT6, ZNRF3, ZPR1, ZSCAN26, ZWILCH, ZWINT
Column: 41467_2022_29450_MOESM9_ESM.xlsx-T4_activated-Gene
Caption: the expression of B-cell activation marker genes (Supplementary Fig. 5b), differential expression analysis identified 8**7**  Supplementary Data 7

Genes (944): AAMP, ABCB4, ABHD12, ABHD14B, ABHD15, ACAA1, ACO2, ACOT2, ACSM3, ACSS1, ACTB, ACTR1B, ADAM28, ADD1, ADD3, ADK, AFF3, AFG3L2, AGPAT2, AIP, AKAP17A, AKIRIN1, AKR7A2, ALDH5A1, ALKBH6, ALKBH7, ANTKMT, AP3D1, APBA3, APEX1, APOBEC3G, APOL6, ARF3, ARF5, ARF6, ARHGAP24, ARHGAP4, ARHGAP9, ARHGDIB, ARHGEF7, ARL5A, ARL6IP1, ARL6IP5, ARMC10, ARPC1B, ARPC3, ARRDC1, ARRDC2, ASMTL, ATG4D, ATMIN, ATP1A1, ATP2A3, ATP2C1, ATP5F1C, ATP5F1D, ATP5F1E, ATP5ME, ATP5PB, ATP5PO, ATP6V0A2, ATP6V0B, ATP6V1G1, ATPAF1, ATXN2L, B3GAT3, B3GNT2, BACC1, BACH2, BAG1, BAG6, BASP1, BAX, BAZ1B, BCAS4, BCKDHA, BCL2, BCL7A, BCL7B, BCR, BEST1, BEX4, BHLHE40, BIN1, BLCAP, BLK, BLOC1S1, BLOC1S2, BLOC1S4, BOP1, BRD9, BSDC1, BSG, BTF3, BTG1, BTK, BTN3A3, C12orf57, C12orf75, C18orf32, C19orf53, C1QBP, C6orf47, C8orf82, CALHM6, CALM2, CALU, CAMK2D, CAPN2, CARD8, CARHSP1, CAST, CBFA2T2, CBX3, CC2D1A, CCDC159, CCDC85B, CCDC85C, CCDC88C, CCL17, CCL2, CCL22, CCNC, CCNG2, CCNI, CCNQ, CCR7, CD164, CD37, CD47, CD52, CD55, CD79A, CD79B, CDC42, CDIPT, CDK16, CEBPB, CERK, CERS4, CHCHD10, CHI3L2, CHMP4A, CHMP7, CHPT1, CHTF8, CHURC1, CIRBP, CIRSR, CITED2, CLEC2D, CLIC3, CLMB, CLSTN1, CMPK2, CMTM3, CMTM7, CNN2, COMMD6, COP1, COPB2, COPE, COPS4, COQ10A, CORO1B, COX16, COX4I1, COX6A1, CPSF4, CPTP, CREB1, CRK, CRTAP, CSNK1D, CSNK2A1, CSNK2B, CSRNP1, CTDSP1, CTSD, CTSF, CTSH, CTSS, CTSZ, CXCL10, CXCR4, CXXC5, CYB561A3, CYB5A, CYBA, CYP2U1, CYTH1, CYTH4, DALRD3, DAZAP2, DBI, DCK, DCP2, DDOST, DDT, DEF6, DENND1B, DENND6A, DERL3, DGKD, DHRS13, DHRSX, DHX58, DNAJB2, DNAJC1, DNTTIP1, DRAP1, DSTYK, DTNBP1, DUSP1, DUSP2, DUSP28, DUSP5, EBPL, ECH1, EDEM2, EDF1, EEF1B2, EEF1D, EEF1G, EEF2, EGLN2, EIF2AK2, EIF2AK3, EIF2B5, EIF3D, EIF3H, EIF3K, EIF3L, EIF4B, EIF4EBP3, EIF5B, ELAVL1, ELOB, EMC8, EML3, ENTR1, ERCC2, ERH, ERICH1, ETFB, ETV7, EVL, FAAP20, FAM107B, FAM120B, FAM174C, FAM220A, FAM3C, FAM53B, FAM78A, FANCL, FARP1, FASTKD1, FAU, FBH1, FBXW5, FCMR, FCRL3, FDFT1, FDX1, FEM1A, FEZ2, FHIP2A, FKBP8, FLOT2, FNBP1, FNTA, FOCAD, FOXP1, FPGS, FRG1, FTL, FUBP1, FXYD5, FXYD7, GABARAP, GABARAPL2, GABPB1, GADD45B, GBP1, GBP5, GCLM, GET4, GFER, GGA1, GGA2, GID8, GLUD1, GMDS, GMFG, GNAI2, GNAS, GNB2, GNPTG, GOLPH3, GPSM3, GPX1, GRINA, GRSF1, GTF2H5, GTF2I, GTF2IRD2B, GUCD1, GUK1, GXYLT1, GYPC, H1-3, H1-4, H2AZ2, HADHA, HAGHL, HAPLN3, HERPUD2, HHEX, HLA-A, HLA-B, HLA-C, HLA-DMA, HLA-DMB, HLA-DQA1, HLA-E, HMGA1, HMGB1, HMGN1, HNRNPAB, HNRNPDL, HNRNPK, HNRNPL, HNRNPUL1, HPCAL1, HSD17B11, HSF1, HSP90AB1, HTATSF1, HVCN1, HYI, HYPK, ICE1, IER3IP1, IFI44L, IFI6, IFIT1, IFITM1, IFITM2, IFNGR2, IFT57, IGBP1, IGFBP4, IGFLR1, IKBIP, IL17RA, IL4R, IMP3, INAFM1, INO80C, INPP5F, INTS10, INTS15, IP6K2, IRF2BP2, IRF7, IRF8, IRF9, ISCU, ITM2B, JAK1, JCHAIN, JUN, JUND, KAT2A, KCNAB2, KCNG1, KCTD5, KDELR2, KDSR, KHDRBS1, KLF3, KLHDC2, KPNB1, KRAS, KRT10, KRTCAP2, KTN1, LAMP1, LAPTM4A, LAPTM5, LARGE2, LCN10, LGALS9, LHPP, LIMD1, LIMD2, LINGO3, LIX1L, LMBR1, LPGAT1, LPXN, LRRC47, LSM5, LSM7, LSP1, LTA, LTA4H, LTBP3, LYL1, LYSMD2, MACROD1, MAF1, MAP1LC3B, MAP1S, MAP2K1, MAP2K3, MAP7D1, MAPK1, MAPK8IP3, MAPKAP1, MAPKAPK5, MARCHF3, MARCKSL1, MAZ, MBP, MCMBP, MCUB, MCUR1, MDFIC, MDM4, MEF2C, METTL26, METTL9, MFNG, MICOS13, MIF, MIF4GD, MKKS, MKNK2, MKRN1, MLEC, MMP24OS, MOB4, MPRIP, MRPL23, MRPL33, MRPL38, MRPL51, MRPS21, MRPS24, MSRA, MT-ATP6, MT-ATP8, MT-CYB, MT-ND3, MT-ND4, MT-ND4L, MT-ND5, MT-ND6, MT2A, MTCH1, MTHFD2, MTMR14, MX1, MX2, MYC, MYD88, MYDGF, MYL12B, MYPOP, MZT2A, MZT2B, NACA, NAPSA, NBPF12, NCBP2AS2, NDE1, NDFIP1, NDUFA1, NDUFA13, NDUFA3, NDUFA7, NDUFAF8, NDUFB1, NDUFB2, NDUFB4, NECAP2, NEK7, NENF, NFATC2, NFATC2IP, NFKB2, NFKBIA, NFKBID, NFKBIE, NICOL1, NKIRAS2, NKRF, NME2, NME4, NOP53, NSD3, NSMCE3, NSUN5, NT5C, NUAK2, NUDT4, NUDT8, NUP210, OAS1, OAZ1, OCIAD2, ODC1, OGFR, ORAI1, ORAI2, ORAI3, PABPC1, PABPC4, PACS1, PAK1, PANK2, PAOX, PARP12, PAWR, PAXX, PCBP1, PCBP2, PCMTD2, PDCD2, PDCD6, PDCD7, PDE8A, PDF, PEBP1, PET100, PET117, PEX6, PFDN4, PFDN5, PFKL, PFN1, PHACTR4, PHF20, PIAS2, PICK1, PIGX, PIK3IP1, PIM1, PIM3, PIP5K1B, PKIG, PLAC8, PLEKHF2, PLPP5, PMEPA1, PNISR, PNKP, PNPLA2, PNRC1, POLDIP2, POLL, POLR2F, POLR2J, POLR3GL, POM121, POMZP3, POU2AF1, PPP1R14B, PPP1R2, PPP1R21, PPP2R1A, PPP3CA, PPP3CC, PPP3R1, PPP6R2, PRELID1, PRKCB, PRPF8, PRPSAP1, PRRC2B, PSAT1, PSIP1, PSTPIP2, PTBP1, PTGES2, PTPRA, PTPRCAP, PUF60, PXK, PYURF, QPCT, R3HDM2, R3HDM4, RAB11B, RAB5C, RAB5IF, RAC1, RAC2, RAD23A, RAD23B, RAD9A, RANBP1, RAP2B, RASAL3, RASGRP2, RASSF3, RASSF6, RBAK, RBM17, RBM23, RBM4, RBM5, RBMXL1, RC3H1, RCC1, RCN2, RCSD1, RDH14, RELB, REPS1, REST, RFXAP, RHOB, RIC1, RIN3, RIPOR1, RNASEH2C, RNF123, RNF126, RNF130, RNF145, RNF166, RNPEP, ROMO1, RPL10A, RPL11, RPL12, RPL17, RPL19, RPL21, RPL22, RPL22L1, RPL23, RPL23A, RPL24, RPL26, RPL27, RPL29, RPL30, RPL31, RPL32, RPL34, RPL35A, RPL36, RPL36A, RPL36AL, RPL37, RPL37A, RPL38, RPL39, RPL41, RPL5, RPL6, RPL9, RPP21, RPS10, RPS13, RPS15A, RPS17, RPS19, RPS2, RPS20, RPS21, RPS24, RPS25, RPS27, RPS28, RPS29, RPS4Y1, RPS6, RPS7, RRAGC, RRAS2, RSAD1, RTF1, RTN4, RWDD2B, RXRB, S100A10, S1PR1, S1PR4, SAC3D1, SAFB, SAP18, SARAF, SART1, SCAF4, SCAMP4, SCAP, SCPEP1, SDF4, SEC61G, SEC62, SELENOH, SELL, SEPTIN9, SERF2, SERP1, SERPINB6, SESN1, SET, SF3A3, SF3B5, SFPQ, SGSM3, SH3BGRL, SH3BP5, SH3KBP1, SHARPIN, SHFL, SHISA5, SHISAL2A, SIPA1, SIRT7, SKAP1, SKP1, SLBP, SLC10A3, SLC25A1, SLC25A25, SLC29A3, SLC44A2, SLC50A1, SLC9A7, SMAD3, SMARCC1, SMCHD1, SMIM12, SMIM7, SNRNP27, SNRPB, SNRPD2, SNRPN, SNX10, SNX17, SNX18, SNX2, SNX22, SNX3, SNX9, SOCS1, SON, SP100, SP110, SPAST, SPATA33, SPCS1, SPCS2, SPG21, SPI1, SPIB, SQSTM1, SRGAP2B, SRP9, SRSF4, SRSF5, SRSF8, SRSF9, SSH2, SSNA1, ST13, STARD3, STARD7, STAT1, STAT5A, STK17A, STK25, STRADB, STUB1, STXBP2, SUPT4H1, SURF1, SVBP, SYAP1, SYCE1L, SYK, SYPL1, TACC3, TAF6L, TAP1, TBC1D10C, TBC1D22A, TBC1D8, TCEA2, TCIRG1, TCL1A, TGFB1, TGFBR2, TGIF1, THADA, THEM6, THG1L, THOC3, TIAL1, TLE1, TLE3, TLE4, TLE5, TLK1, TLNRD1, TM7SF3, TM9SF1, TM9SF3, TMA7, TMBIM6, TMEM102, TMEM117, TMEM123, TMEM126A, TMEM129, TMEM131, TMEM134, TMEM156, TMEM160, TMEM165, TMEM203, TMEM248, TMEM258, TMEM259, TMEM62, TMSB10, TMX4, TNF, TNFRSF13C, TNIP2, TNK2, TNKS2, TOB1, TOMM40, TOMM5, TOMM7, TOP1MT, TOR4A, TP53I13, TPCN1, TPD52, TPGS1, TPRA1, TPT1, TRADD, TRAF1, TRAF3IP3, TRANK1, TRAPPC14, TRAPPC5, TRAPPC6A, TRIB1, TRIM11, TRIM44, TRIM8, TRIR, TRMT61A, TTC3, TTC39C, TTC7A, TXNDC11, TXNDC12, TYROBP, UBB, UBC, UBE2D2, UBE2E2, UBE2G2, UBE2I, UBE2J1, UBE2N, UBE2Q2, UBE2S, UBL5, UBN1, UCP2, UGCG, UHRF2, UPF2, UPF3A, UQCC5, UQCR10, UQCR11, UQCRB, USP21, USP22, USP9X, UVRAG, UXT, VAMP2, VMP1, VOPP1, VPS11, VPS26B, VPS4A, WARS1, WASHC3, WASHC4, WBP1, WHAMM, WHRN, WIPI2, WNK1, XAF1, XRCC6, YAF2, YBX1, YBX3, YPEL3, YPEL5, YWHAZ, ZBED1, ZBED2, ZBTB24, ZCCHC18, ZDHHC14, ZDHHC7, ZEB1, ZFAND3, ZFAND5, ZFP36L2, ZNF169, ZNF263, ZNF276, ZNF296, ZNF316, ZNF354A, ZNF439, ZNF444, ZNF511, ZNF580, ZNF672, ZNF764, ZNF800, ZNF821, ZNF830, ZYX
Column: 41467_2022_29450_MOESM9_ESM.xlsx-B_cells_naive-Gene
Caption: the expression of B-cell activation marker genes (Supplementary Fig. 5b), differential expression analysis identified 8**7**  Supplementary Data 7

Paper: PMC8975885 (part 2 of 8)
